Paper: PMC8328230
Gene lists read by software from the paper's tables and supplementary files (Rummagene). Names were converted to human gene symbols, whatever the organism studied; row order is not kept.

Column: Table_1.DOCX-4-Gene
Caption: as previously described (Gresse et al., 2021) and considered as a digested pre-weaning diet (**Supplementary Table 1**)  Click here for additional data file
Genes (8): CCL20, CLDN4, CXCL2, CXCL8, IL10, IL6, MUC1, MYD88
